Paper: PMC4867603
Gene lists read by software from the paper's tables and supplementary files (Rummagene). Names were converted to human gene symbols, whatever the organism studied; row order is not kept.

Column: srep25844.nxml--Kinase
Caption: associated with the differentially regulated unique phosphopeptides from these metabolic enzymes are shown in **Table 2**  List of metabolic enzymes with downregulated phosphositesNDUFB10ALDOAGM7293ACSBG1ABHD5LIPEFASNENO3PDHA1BCKDHASLC25A5PCGSTM7ACLYTALDO1PGM1ACSS2PTGES3GSTZ1GYS1ACACA
Genes (14): CLK3, PAK2, MELK, PAK1, STK39, CDK10, PRKAA1, SNRK, AKT1, AKT2, SIK2, CDK18, SIK3, CLK2

Column: srep25844.nxml--GENE_NAME
Genes (19): PC, FASN, ACSBG1, TALDO1, BCKDHA, PTGES3, LIPE, ACACA, GSTZ1, ABHD5, GYS1, ACLY, PDHA1, ACSS2, ENO3, NDUFB10, PGM1, SLC25A5, ALDOA

Column: srep25844-s4.xls-NetworkParameters_nodes_476edge-Unnamed_7; srep25844-s4.xls-NetworkParameters_nodes_476edge-Unnamed_16
Caption: Supplementary Table S3
Genes (143): ACACA, AHNAK, ACSS2, HSP90AB1, AFDN, RPS6KA3, MAP3K2, CLN3, TFEB, BIN2, SH3BP1, VAMP4, USP20, CTNND1, STEAP3, PLEC, NCOR2, CDK18, ZRANB2, VCAN, FOXO3, ARHGAP31, CDK10, TNIK, SOX6, ENO3, MADD, PAK1, SLC25A5, SORBS1, GGA3, AKT2, STMN1, TRIM3, MAP4, MARK2, LSP1, RBM39, PLEKHG2, PARD3, CARD9, UBC, TPD52L2, ARHGEF2, PTGES3, LIG1, SRRM1, PDE4B, FMR1, SORT1, MAP3K7, KIF21B, PAK2, LCP1, ANXA2, SAMHD1, GPSM3, ANK2, DST, SLC2A4, MAP1A, MELK, EIF4G1, ATXN2, SIK1, PHLDB1, MCRS1, TBC1D4, PDHA1, AKT1S1, PHKA2, MCF2L, NCOR1, SPTAN1, MACF1, STAT1, RPS6KA1, AKT1, SNRK, MYL9, EVL, MAPK3, EIF4EBP1, LMO7, ARHGEF6, GAB2, ARAF, TPM1, DAB2IP, ANK1, FAM13A, FASN, ABHD5, MYO9B, CREM, ADCY6, ACLY, WDTC1, EPB41, SORBS2, TRA2A, CDC42BPA, PGM1, PRKCD, PNN, DNAJC2, TALDO1, GSTZ1, PRKAB2, TCF7L2, MYO5A, ATXN3, LIPE, GYS1, H1-3, ENAH, CPEB2, BCKDHA, SIK3, IRF5, HNRNPU, CLK2, ALDOA, ACIN1, LIMCH1, RNMT, NOP56, CD44, EEF1D, DAB2, PASK, SIK2, ABLIM1, NPM1, CLK3, AHSG, ADD1, PLXDC2, MYH10, CAV2, TCOF1, SVIL, HDAC7
